Paper: PMC10897522 (part 3 of 4)
Gene lists read by software from the paper's tables and supplementary files (Rummagene). Names were converted to human gene symbols, whatever the organism studied; row order is not kept.

Column: mmc4.xlsx-Figure_S3A-PCGs_upregulated_by_G-CSF
Genes (1697): MOB3C, TPT1, CXCR2, SGK3, CD2BP2, ITGB2, STK38, STX3, ZFYVE1, NAB1, CUEDC2, ARRDC4, MAST4, CD53, FOSL2, PLB1, KRT23, PPP1R3B, B2M, TRIM8, IL10RB, PLEKHF2, CMTM7, SERTAD1, NONO, ZC3HAV1, BTBD19, LRP10, DCTN2, CHI3L1, NOXRED1, F13A1, KIAA0586, SUPT20H, HDAC7, GTF2H1, ABL2, TCAF2, HIBCH, SLCO4A1, CD177, NUP98, VAV1, SPTY2D1, HPF1, PNISR, DCTN4, CD84, LRPAP1, EED, GPR27, UTP18, PDCD4, ESYT2, PDIA6, SECISBP2, DISC1, ITPRIPL2, CLEC4D, KATNBL1, STXBP3, ANXA3, ZYX, SELENOF, INTS3, BCL2A1, PDLIM7, SNX10, NFE2L2, TRIM14, TNIP1, RNF135, IL1RN, CHST15, GNA15, FCHSD2, FCER1G, FYB1, CAPZA2, B3GNT5, MYLIP, PJA2, RLIM, SLC35A5, TAF7, PRPS2, ABTB2, TMEM168, TMBIM1, FOS, PROS1, MACF1, RREB1, CDC50A, GLIPR2, ACOT9, EZR, TPR, ITGAX, GNG5, DSE, ARL3, RASSF4, MARCHF3, ZNF292, PNPLA8, TM2D2, IGSF6, IRF1, XRN2, PHF21A, RBPJ, NFKB1, GAPDH, ACTR10, ITPR2, FRAT1, DTX3L, KLHL5, PADI2, PROSER1, HOOK2, SEMA4A, HNRNPC, MAGT1, TPM4, SIGLEC9, MITD1, CLEC2B, HERC3, GOLM2, CWC22, HEATR1, KLHL2, KAT6A, NEIL2, BMP2K, IQGAP1, MXI1, RFX2, TMEM167B, AFF1, GNS, FAM222B, BCL2L11, SLF1, CNTD1, IFI35, FERMT3, ERBIN, IFIH1, ST20-MTHFS, CHCHD7, EGR2, ACTR3, MIF, ERV3-1, CLIP1, TALDO1, CNEP1R1, SLC2A1, ANKRD12, TMBIM4, PIK3C3, P2RY14, CD99L2, PIM3, MTHFS, C1GALT1C1, AP1AR, H2BC4, RGS18, IFNGR1, CXCL16, CX3CR1, USP38, PI3, GRB2, MSMO1, ANKRD10, SLC20A1, NDUFB1, KPNA1, WSB1, MED12, AP1G1, IQSEC1, TPD52L2, BASP1, SLF2, FLOT2, CASP5, KCNH7, MRPS10, NOL4L, NFIL3, CYB5R1, TNFAIP3, CD82, JMJD6, VPS35, PLEKHB2, CCNL1, ECT2, PDE5A, SOCS3, RPS9, THEMIS2, APBB1IP, PLIN5, PRR13, VPS8, PCNX1, KDSR, TRAPPC2B, SRPK1, OAT, ODR4, KDELR1, ATP2B4, CISH, COX6B2, GBP5, ZFP36, HSPD1, BCLAF1, TNFRSF10C, SLC8B1, SLC68A1, COPB2, ABHD5, BAZ2A, PUS3, PSMC6, IRF7, DHX8, CD274, NBEAL2, BUD31, TMTC1, ZNF254, GALK1, NCOA1, GPR84, EBPL, RAB31, RCBTB1, UBE2L6, GPR65, CYSTM1, KIAA0040, CD58, ARID4B, SLC25A37, FAM177A1, HEXD, RGS3, AQP9, AGO2, TRIM22, AP5B1, RANBP2, SF3B6, SLAMF7, PIK3IP1, PPP1R12A, MOCS3, TMEM272, NFKBIA, PRELID1, POLR2C, MAML3, AOC1, DCAF12, CEMIP2, TNIP2, CEBPB, RAB21, PIM1, TRERF1, BMP6, BTNL8, TRMT10C, HIVEP1, E2F3, S1PR4, LHFPL5, RNF217, LACTB, MAP2K6, TUT7, RIT1, STYXL1, PSMA3, EMB, TLR1, DHRS13, CFAP46, MYBPC3, DENND3, PAG1, UBE2D1, UBE2W, INTS10, TMEM165, H6PD, CTBS, FYTTD1, UBE2A, PLXDC2, ARFGAP3, IL13RA1, FLVCR2, ST3GAL2, JAML, CIC, MCF2L2, RC3H1, ABHD12B, RALGPS2, PARL, HMOX1, CPSF3, CYTIP, MCTP1, MSL3, GINM1, DDX59, RETN, HAPSTR1, CXCL1, RAB35, KCNE5, TMEM208, ZNF641, PLSCR4, C4BPA, TEAD3, HADHA, SERINC1, RFT1, TIMMDC1, VAV3, TRIM69, HNRNPU, WASHC3, HSD3B7, MTMR1, CTSA, DEPP1, SPCS1, TRNAU1AP, DDX3X, CAB39, ADIPOR1, C1D, DLEC1, BLVRB, PRDM1, AGTRAP, SMG8, ACSBG1, IDH3A, YBX3, SFT2D2, RBM22, HCK, CR1, TAF12, APOL2, PLGRKT, C3orf38, GTF2A2, CANT1, PGK1, BCL3, GPR42, RAB7A, ZFYVE16, FCGR1A, DCP1A, JOSD1, INSIG1, CD300A, ATP6V1G1, TRAK1, NF1, CTNNA1, CD14, ACTR2, CC2D2A, LIPN, QTGAL, CHTF8, SMCO4, FKBPL, TSPAN17, MON1B, PHF13, RALB, PLEKHO2, SPPL2A, CD48, MAP3K13, CCRL2, ZDHHC20, ARGLU1, RHBDF2, CPNE1, RNFT1, ITPRIP, TSPO, POR, PRMT2, PRMT2IP, VPS9D1, ACSL1, POC1A, SLC11A2, NIT1, MAP3K8, CANX, TMEM167A, TAP1, COX7A2L, SHISA5, ANKRD28, SENP7, NUFIP2, KLHL15, DDX24, ASPRV1, POLD1, SEC14L1, IL2RG, FFAR3, NDEL1, SCAF11, NDUFV2, GRAMD1A, SPIDR, MMGT1, USF2, PLEK, BACH1, TMED1, KDM2A, ERICH1, TTC21A, CYTH4, DENND4B, MLLT1, HAUS7, GAS7, EHD1, MRPL20, LGALS8, MARCKS, SLK, CDC123, USB1, CDKN1A, STK10, SHOC2, GNE, IRAK3, TUBA1A, CST7, MX1, CWC25, TUBA1B, MRPL33, LIMK2, POT1, RIPK1, MGST1, PGM2L1, SDHAF3, ECE1, TMEM260, NUMB, AGO4, PIK3AP1, ZC3H3, CIRBP, DDIT3, NRDC, PFKFB3, HSPA13, F5, ACOT13, BLOC1S6, CLK1, XPO6, NTPCR, GPSM3, TTLL4, LEPROT, CD59, FLOT1, CNIH4, METTL25B, TMEM59, NR1H2, NFKBIE, LPCAT2, SELENOT, EXT1, ARHGEF40, TOX4, MKNK2, MAP3K20, NECTIN2, TREML4, THBD, ZNF148, UNC50, SRGN, CHMP5, RSBN1, PDE1B, CDCP1, SDF2L1, PPM1N, ATXN1, CCNT2, DTNBP1, RNF149, CHD1, LMAN2, DRAM1, EPM2AIP1, SULT1B1, CDC26, CEBPD, YIPF1, PPP1R10, MTPN, C14orf93, PEF1, IL1RAP, DNAJC25, TMEM92, CD163, NSRP1, UBE2F, GSTK1, FBXO38, POLR2A, ZNF143, IFNGR2, TLR2, RHOC, RAP1B, SF3B2, GPCPD1, PPP1CB, SNX18, SLC39A1, ARL13B, SEL1L3, CLVS1, SPATA13, PIK3CG, CCDC126, NCF4, CCR1, PTPN12, AIM2, CEACAM3, TMED8, CTSC, TOMM40L, CD300LD, UBAP1, CSNK1D, TOM1, LOC102724594, ARB2A, PPP1R7, PAQR3, HRH2, ELL2, SLC1A2, ZNF66, COPA, KDM6B, PLK3, DPM1, ADAP2, NGLY1, MCL1, MSRB1, SEC24D, THAP5, PYURF, ZDHHC18, CCNJL, DPYD, TRIM37, GNB2, ACP3, LYSMD4, GNAI3, CAB39L, GSKIP, BST1, MIS12, SAMHD1, NHLRC3, PGAP6, CSRNP1, C1R, SLC30A6, SBF2, MPP1, SMIM3, PRKCH, DCP2, ROM1, APPL1, HSPA1B, REC8, PDCD1LG2, SUMO1, ARPC1B, RAB14, ABITRAM, TBC1D15, CUTC, MIER1, FCGR2A, CTR9, MORF4L2, DRC8, NRAS, STOM, PEX5, UNC5A, SAMD8, CMTM6, STXBP2, TM9SF4, FOXO1, SLC3A2, MLLT6, B9D2, ATP6V0D1, WBP2, NASP, EXOC6, TBC1D2B, ADAM10, IST1, NABP1, AP3D1, FCGR2B, UBR5, ARF3, KLHL6, UBC, FPR1, TASL, CEP135, LRG1, ZNF626, DNAJC3, ARMCX4, AZIN1, TRIP12, ZNF429, SERPINB1, HPS5, BCL6, ATP6V1C1, SPINT2, ATP13A3, SEC22B, PLIN4, ABI1, LLPH, NCKAP1L, ATP6V0E1, RGL4, RAB1A, CLSTN3, FXYD5, CEP83, GBP2, HPSE, LARP4B, NBR1, CDKN1B, ALPL, CPSF7, GCLM, TTC1, EIF1B, CGAS, MKNK1, SDCBP, STEAP3, DHRS12, WWC3, TICAM1, MALSU1, LAIR1, NLRC4, TOP1, HDIP1, EMG1, RSRC2, LYPLA1, TANK, SLC7A11, PGGHG, PLIN3, PRDM8, PTTG1IP, ANKUB1, SSU72, NOL8, RAB29, ZNF438, RELA, ERGIC2, METTL9, MSL1, TTC38, TMEM121B, TMF1, CCDC9, FOLR3, SCAMP4, IRF2BPL, MTHFD2, TPK1, PPM1M, UIMC1, LITAF, MXD1, SPACA6, SYN2, EMC2, ERI1, KLF10, SLAMF6, PXK, SORT1, CEACAM1, CPNE5, ITPRID2, CFL1, COQ10B, THAP2, CLIC4, MMP25, DENND2D, CWF19L1, YTHDF2, INSC, RABEPK, DERL2, MFSD6L, C5orf58, SEC24A, SAMD9L, SNX1, HNRNPA3, USP37, ARL11, TDP2, HYOU1, TGFA, ADGRE2, SMARCD3, ACAT2, PPP4R2, PPT1, TLR4, HIPK3, CYP1B1, LYN, SEMA6B, MILR1, TET3, PDAP1, SPCS3, HK3, ELOC, MPZL3, TRPM2, MED27, CLK4, DNAH17, IFITM2, CHIT1, CLEC7A, KIF24, SCARF1, LCP2, CDC73, CIB1, HPGD, IFITM3, RICTOR, SERPINA1, KCNJ2, IFNAR2, TMLHE, BCKDK, NAGA, MCTP2, ARPC3, SCN1B, PPP1R15A, SLC22A4, TINF2, PPIF, IFT57, ZNF655, FBXO11, TCP1, VASP, SHOC1, LILRA5, CNN2, CCNH, ALPK1, PNRC1, ABCA1, PRPF38B, ATF6, MAD2L2, GABARAP, CD22, RNF175, CREB5, DGAT2, LILRB3, SNX3, AMN1, POC5, MYLK3, SELL, MLXIP, GPBP1, ERAL1, ZNF267, FAM217B, IKZF1, UBXN4, RRP12, PDIA4, PAFAH1B3, CIRSR, ANXA7, ALAS1, SLC25A44, SUMF1, CEP120, TXNL4B, CLEC5A, TBKBP1, C1RL, MCEMP1, IL27, FCAR, HS2ST1, SETD5, RAB33B, PIAS1, HSP90B1, LIG4, TAPBP, SORL1, SAMSN1, DSC2, NIBAN1, B4GALT5, RAB5C, SERINC5, UBXN2B, PTPRJ, PDCD6, ETFBKMT, CLMN, LAPTM4A, CASC3, PRRC2C, TGFBR2, ZNF397, CISD1, POLK, CARD16, ATG3, CD44, ZNF737, RESF1, USP32, SLAMF1, TXNRD1, ARHGAP26, ZNFX1, TLR6, CD164, IRAK4, UBQLN2, MTX1, KBTBD4, ITPR1, NET1, TRIB1, FAM174B, NANS, TIFA, GNA13, EIF3I, EWSR1, WAC, RPS6KA1, ZDHHC19, BTG2, H2BC21, H3-5, TNFSF10, MED11, GOLGA7, EDEM2, NMI, DAB2, PSME3IP1, TAS2R40, ZNF396, CYBRD1, NCSTN, FCRLB, RIF1, NEDD8, EGLN1, FAM110B, ARL6IP6, ZNF333, SLC12A6, TREML2, SEPTIN6, TIMP1, NT5C3A, S1PR1, GLT1D1, BHLHE40, UPP1, RHOH, REL, P2RY6, ITGAM, ERO1A, MTMR3, SLC9D1, GYG1, MR1, AHRR, FCGR3B, RTN3, NEK6, RELB, HADHB, HPRT1, RPS19, TMEM33, BABAM2, DDX21, CUL4B, HNRNPF, TASOR, ZNF107, ANP32E, ADAM17, PHF8, CFAP58, BAZ1A, ARCN1, PRPF40A, FURIN, TLR8, NIPSNAP1, ARID5A, RASA2, IL18RAP, JAK3, KMT2E, UGCG, BEST1, NUDT22, MBD4, LTBP3, HSPA6, ARHGAP27, CNBP, NDRG1, ALOX5, ZC3H12A, RAB20, NDUFS2, MSH6, H2AC6, TRIM27, ATF2, WDFY3, CINP, CD244, MORF4L1, C6orf62, ARID5B, XIAP, GNAQ, SGTB, FFAR2, PYGL, STAT5A, IRF2, HSPA5, PELI1, LILRA6, AIF1, RAC2, UBXN1, S100A12, TET2, IL1R2, SPP1, CDC42EP3, DAPP1, HAT1, ZFX, SERPINB9, METRNL, PSMB3, GOLGB1, MS4A6A, PAXX, SLC1A3, BMP2, CREBL2, PSEN1, KCNJ15, TNFRSF8, ENO1, SCYL1, GALNT14, TPST2, STAT3, BATF, ARF4, LILRB2, OSTF1, DTX2, YWHAZ, RBMS1, C9orf72, MOSPD2, SLC11A1, IFNAR1, H3-3B, MEF2A, CARS1, FAM53C, JUNB, IL15RA, SLC37A3, ADAM9, PHIP, UGP2, MBOAT7, SGF29, PSMB8, PLSCR1, SOAT1, PREX1, UBALD2, SF1, IRAG1, TREM1, VNN1, ICAM1, GNG10, BCL10, PPP2R3C, PLPP5, JPT1, LMO4, HELB, MAP1LC3B, SLA, BATF3, HCAR3, SPTLC1, GMFG, TTC32, EFNA1, SDE2, SIPA1L2, TLR5, MARCHF5, PPP1R3D, NFKB2, CDS2, SP100, ERLIN2, MARCHF2, CYBC1, DHX15, G0S2, PACSIN2, TLE3, FKBP15, NLRC5, RNF24, AGFG1, STAT1, PDIA3, DOK3, SSH2, ADAM8, NRM, KPNB1, ACSL4, TM2D3, CREBRF, TSEN34, PIGK, HFE, MPZL2, SLC26A8, SBNO2, ERLIN1, ANKRD17, PIP5K1A, SAP18, RAB8B, LRIF1, SERTAD3, RBM47, CASP4, XBP1, SLC22A1, GM2A, LYRM1, RNASEL, HAS3, ZDHHC17, ALDH1A2, DDAH2, SLC39A13, NRBF2, TMEM185B, SNX20, STK3, SIN3A, IL18R1, AGTPBP1, IREB2, SNW1, CHMP2B, C3AR1, CYB5R4, IL17RA, OSTC, PNP, HAL, GTF2H2C, MYD88, BECN1, PSMB9, ACAP1, YARS1, COX7B, SP110, APOL6, TNFSF13B, HNRNPH2, MAP2K3, PLXNC1, KLF9, FGR, ARMCX3, DNASE2, TADA3, HP, S100A9, NDUFB3, EFHC2, TBC1D8, SSTR3, HNRNPM, TYMP, DDX5, RUFY4, R3HDM4, UBE2R2, SCLT1, PTMA, TRAF3, EHBP1L1, MAN1A1, HSPA1A, BRD8, DEK, INSL3, CLDN10, CDK5RAP2, KREMEN1, SGSH, RBM39, TMEM43, SMNDC1, TUBA1C, PP2D1, PARP9, TIPRL, TSPAN14, ANXA1, THBS3, NSUN7, MVP, F8, ANXA5, PLD1, IL6ST, SIRPA, TMEM50B, COMMD8, CEP68, HDHD5, PCGF3, MBOAT2, SLC6A6, RAB10, TRIM6, SCYL3, SIRPB1, HDAC4, TBL1X, FGD3, GIGYF2, SEMA7A, ACER3, DNAJB9, TNFRSF9, CSGALNACT1, ZNF222, ATPAF1, PKNOX1, GLA, SAT1, CXCL6, PARP6, PPP6C, RP2, STING1, RNF167, MAP3K12, VPS29, EIF4E3, LOC400499, PDK1, ADGRG3, PTPRE, PHC2, UBE2H, PRMT5, RBM23, RHOT1, AREL1, SNTB2, FES, APBB2, PLEKHM3, NFYA, CPEB4, COPB1, PHYKPL, ABI3, SLC38A2, EIF2S3, DUSP3, GK, ATP6V1E1, VMP1, ST8SIA4, PFKFB4, MAEA, OPLAH, ATP10D, KRCC1, APOBEC3A, MCM3, PLXND1, TRIM9, YWHAE, TBC1D14, HINT1, TSPAN9, CD55, OSM, RNF141, FAM8A1, UBE2D3, ENPP2, RNF146, JMJD1C, CYYR1, ZCCHC10, ANKRD9, ATP6V1C2, NFKBIZ, NARF, TYROBP, STX12, CASP1, NKAP, BNIP2, WTAP, NUCB1, FTL, ADGRE1, ZNF608, BMAL1, GHITM, IL4R, HLA-B, LIN7A, FCHO2, ACAA1, ZEB2, CSF3R, PAPSS1, RAB24, HIF1A, GAPVD1, KYAT3, PTPN2, IPMK, PSTPIP1, C6orf47, MXD3, EMILIN2, EXOC7, NOTCH2, N4BP1, MEFV, CNOT11, APH1B, MVD, DCPS, LDHA, TECPR2, VIM, PLEKHA2, SLC25A11, MAPK14, SLC43A3, MRPS31, SNX13, RAB32, THNSL2, RASGRP4, TRIM25, FKBP5, ASPH, BCDIN3D, ETV6, RHOU, CPSF2, PGAP2, KIAA0825, PFDN1, UBL3, CSNK1G3, QPCT, UBE2B, DUSP12, SLC12A9, SP1, PANK2, SMC1A, MAK, PTPRC, NDUFB5, HIVEP2, PPIL1, ZSWIM6, SAR1B, BROX, DUSP4, SOD1, PPCDC, CAST, STAT2, CSF2RB, ZBED11, CYBA, RASSF3, NATD1, IDI1, ANKRD22, SLC46A3, RSPRY1, VILL, ZNF85, TFG, RHOG, TRAPPC3, GLRX, GLUL, CD300E, MAML2, MICAL2, DAZAP2, PHTF1, ASXL2, FNDC3B, ARHGAP24, OS9, OSBPL8, ASAP1, TMEM126B, GSTO1, GRINA, GPR107, FRAT2, RAB27A, PDSS1, DERA, ZNF484, TXN, SNAPIN, EXOSC4, VENTX, FGFR1OP2, IL21R, SPI1, DNAJA1, UBASH3B, UBE2J1, S100A11, AREG, TMEM87A, DUSP16, ODF2L, RO60, ATP11B, DENND5A, NXT1, VCPIP1, MX2, IL1B, RPS27A, TMEM140, ST3GAL4, HAUS4, HSCB, PGS1, NBN, TMX1, C6orf89, FBXL5, SECTM1, SYNGR2, HYCC2, RAB39B, CD63, RAB5A, VAPA, MMADHC, ATL3, KIF5B, JADE1, SHROOM2, GCA, SERPING1, SPATA1, IGFLR1, NAMPT, THOC5, LTA4H, SEMA4B, SLC15A4, ADM, EEF1D, GAB2, FTH1, TRPS1, LRCH1, ELF2, CR1L, TACC3, ZFP36L1, PPM1D, UBA6, CSNK1A1, HSP90AA1, NUDT16, CFLAR, BIRC3, STAT5B, HERC5, ARLN, TLR10, DDX23, PPP1R2, TSC22D1, PDCD10, CLDND1, IGF2R, ACAP2, STEAP4, GBGT1, IFITM1, TFEC, ZNF319, MIDN, ETS2, AMPD3, FAS, NUDT5, SNX6, RHBDD2, TNFRSF10D, SRI, NLRP6, S100A8, SHKBP1, PLEKHG6, RFC2, TFRC, ADAT1, HS3ST3B1, KLHL12, IRF9, TNFRSF1B, DOCK4, FCGR3A, PLA2G7, NT5C, ARF1, MED16, MFF, XRCC5, CKLF, BLOC1S2, CERS5, NAIP, KAT8, ZNG1F, EFHD2, HAMP, PIM2, LPCAT3, SRF, C11orf71, ABHD3, GPBP1L1, ARHGAP15, XCR1, PITPNA, NFE2, KIFC3, LAMTOR2, SPAG7, RALGDS, DNTTIP2, CCNY, TNFRSF10A, CTSB, CLIC1, NDUFB6, BBIP1, SLC31A2, SLC39A11, SPTSSA, PIK3CD, MYO10, ENTPD1, SH3GLB1, SLC8A1, DYSF, GALNT2, SUSD6, NLRP3, IL10, IL6R, DYNLT4, VNN2, RB1CC1, NBPF26, SLC25A12, EIF4E, HLX, ARRB2, DTNB, EPHA1, IFI27L2, RBM7, AASDHPPT, GSDMD, ZNF366, TWF1, POC1B, PLTP, RER1, RPS2, STYK1, TNFRSF1A, HAVCR2, TBK1, STX11, MED28, CCDC71L, CAMLG, FPR2, ITGB4, ADPRH, SRA1, CAT, RNASEK, GDI2, DDX60L, TTC9C, PCBP2, RNF2, MRPL15, SMARCC1, SKAP2, LTAP1, ZNF200, POMP, JAK2, GMPR2, CSNK1A1L, TMEM70, RNF13, NOD2, NUAK2, PPP3R1, CYRIB, HCAR2, PROK2, CXCR1, YTHDF3, RUFY1, CBS, SLPI, LIMS1, CEACAM4, GABRR2, ZNF700, SLC2A3, FNIP1, NLRP12, PTBP3, CDK2, PICALM, SEL1L, CPD, TIMM17B, PPA2, RRM2B, CDKN2D, SFR1, TNFAIP6, IFI16, RIGI, LY96, MED4, MOB1A, LTBR, CHSY1, CHTOP, RIPOR2, LMNB1, CCL4, ZNF274, H3-3A, GPR155, BRCA2, ADAMTSL4, RPA2, PXN, NSMAF, USP9X, ARID4A, SLC9A8, NBPF19, LSM2, TRIM38, ACSL3

Column: mmc4.xlsx-Figure_S3A-Unnamed_9
Genes (1695): KPNA1, LIMS1, TRAF3, B3GNT5, ARHGAP26, SLC39A13, TFG, CCL4, CIC, LEPROT, TAP1, SLF1, TANK, MED28, YARS1, UIMC1, SP1, HAUS4, SOAT1, ASAP1, RANBP2, AREG, IFITM3, TTC38, RFT1, NUCB1, CHI3L1, MARCHF2, HDAC7, DAPP1, ZNF292, YBX3, DISC1, MX1, STX11, HSP90AA1, TDP2, PPP4R2, SHISA5, SCAF11, TGFBR2, SERTAD1, TIMMDC1, DTX2, POLD1, NECTIN2, SLC25A12, MS4A6A, VILL, ACAP1, DDX5, DUSP12, AP3D1, DCTN2, ITPRIP, CSGALNACT1, TMEM33, SNX10, PNPLA8, ABHD12B, RAB5C, ALPK1, NDUFS2, BTG2, C3AR1, LILRB2, ARRDC4, MIF, RNF135, STK38, CMTM7, SDF2L1, PLB1, REL, ABCA1, LTA4H, ZNF200, ECE1, IL6ST, FNDC3B, LRIF1, PROS1, TOX4, NXT1, POC1A, KAT8, PRMT5, ABHD3, FCGR2B, CSNK1G3, TRIM25, FGR, ATG3, ADM, RAB27A, FOSL2, PDE5A, ABL2, DNAJB9, TRNAU1AP, HS3ST3B1, CCDC9, CDK2, IRF2BPL, MSL3, LILRA6, ADAM8, IPMK, CD99L2, SCYL3, IFNGR1, FCHO2, CD300LD, HNRNPH2, TMEM140, TYMP, CSF2RB, MICAL2, SPATA1, RNF217, HDIP1, STXBP2, PLXNC1, PSTPIP1, UBL3, TRIM22, ZNF107, HPGD, S100A11, CLIC4, UGCG, ZDHHC18, BACH1, EPM2AIP1, CLEC5A, HLA-B, ACAA1, TSEN34, PDLIM7, PANK2, NDEL1, TIMM17B, RNF141, FAS, SLPI, SDE2, ZNF222, PRKCH, TNFRSF1B, SEC24A, CYBC1, SDHAF3, IRAG1, MRPL15, ZCCHC10, ADAM10, PAPSS1, SLC2A1, NUDT16, PSMB3, LSM2, NFKBIA, RNF167, COQ10B, ARID4A, THOC5, ZNF700, APOBEC3A, RNF24, CHCHD7, METTL9, PAFAH1B3, PREX1, ENPP2, SENP7, CPEB4, S100A8, IRF1, SLC2A3, MYBPC3, NBEAL2, RNF13, PDIA4, YTHDF3, PACSIN2, RELB, MYLIP, CTSA, RBM47, SMIM3, EIF4E3, TMEM43, SERPINB1, EFNA1, ZNF484, GNG5, LIMK2, CTR9, MLXIP, TRERF1, IL18RAP, IDI1, EGR2, RICTOR, PP2D1, IQGAP1, SPIDR, RHBDF2, CD53, PTPN2, ABI1, CAB39, CTSC, DCP2, UPP1, TMEM70, ZNF66, RAB32, SLC31A2, CIRBP, CHST15, SLC22A1, RAC2, MAP1LC3B, LYRM1, IFI27L2, CTBS, TRIP12, ACER3, EHBP1L1, LMAN2, MAK, NUMB, MIER1, RNF149, CCRL2, CD48, HPSE, XBP1, RIT1, HERC3, CYB5R1, RHOU, PLGRKT, PPP1R12A, ARLN, ATP6V1G1, CLK4, BAZ1A, SIGLEC9, NFE2, NLRC4, FLOT2, MAN1A1, PROK2, CXCR1, SDCBP, OSBPL8, ZFYVE16, DDX24, GPBP1, PLEKHM3, RHOC, EZR, ZFP36, GOLGB1, MEFV, RUFY4, DNAH17, GLRX, SF3B6, WWC3, BCL3, DHRS12, ADAMTSL4, IRF2, SGSH, YTHDF2, ZNF608, GMFG, ARMCX4, CD14, MR1, VNN2, QPCT, MRPS10, SERPINA1, KIFC3, CD84, GIGYF2, BRD8, ATP6V0D1, MED12, NMI, CCNH, GNA13, FAM8A1, NTPCR, MMADHC, ANKRD10, TNFSF10, STK10, AIF1, TMEM121B, RCBTB1, TLE3, CLIC1, ARB2A, PRMT2IP, ZEB2, UBE2D1, NEIL2, LIG4, CAB39L, PGAP6, GAS7, CD274, POC5, MVD, MOB1A, MAEA, SHOC1, MAST4, GBP5, CXCR2, PGM2L1, LRCH1, LPCAT2, RAB35, ZC3H3, ENTPD1, RASSF4, ARHGAP15, STYK1, ITPRID2, ZNF655, CHSY1, AP5B1, TNFRSF10A, UNC50, ERLIN1, ATPAF1, TMF1, SMNDC1, NFIL3, REC8, TMEM208, ARID4B, CDK5RAP2, CYB5R4, ZFP36L1, SIRPB1, SEMA7A, S1PR4, ACP3, ADIPOR1, CDC123, SUPT20H, RFX2, RAB14, CPNE5, BECN1, DYSF, CPSF3, POR, FBXO38, SAMSN1, CPNE1, TRPM2, ACTR2, RAB39B, AOC1, SULT1B1, DHX15, C1D, LIN7A, CSNK1A1L, PRELID1, SERTAD3, SLC46A3, IRAK4, TMEM87A, IL6R, GABRR2, JAK3, ARRB2, GPSM3, CFAP46, RAB21, TUT7, LHFPL5, PHIP, PPIF, ATP6V1E1, ANKRD9, ZNF85, VCPIP1, ANXA7, NOD2, EXOC7, AQP9, DEK, GCLM, TMEM185B, EXT1, FAM177A1, IFITM2, LLPH, NCKAP1L, DTNB, MORF4L2, DTNBP1, PSEN1, TNFRSF9, PLA2G7, TMBIM4, FRAT1, TASOR, THNSL2, BMP6, TPST2, MARCKS, DSC2, IGFLR1, TRIM14, HADHB, PIK3AP1, NIBAN1, GPR155, RAB8B, COX7A2L, TMED8, PRPF38B, HCAR3, HSCB, PIGK, ARHGAP27, CXCL16, ADGRG3, TMBIM1, HDAC4, USP32, GPCPD1, PADI2, CSRNP1, TALDO1, ERI1, CSF3R, LRG1, TXNL4B, WASHC3, ZNF319, ST3GAL2, PIM1, HAS3, CARD16, BHLHE40, PAQR3, PHTF1, NEDD8, EGLN1, PHF8, ZNF267, SEMA6B, SLC20A1, CHMP2B, GNB2, CYBRD1, ALOX5, TM2D3, CD2BP2, STEAP4, STX12, NIT1, RBM39, FAM222B, SLC43A3, TMEM59, NUP98, UBE2L6, STK3, AMN1, GDI2, HMOX1, RAB7A, CASP4, SPCS1, CANT1, INSIG1, NCOA1, TUBA1C, FBXO11, MAP2K3, STYXL1, POMP, TMEM165, ARF4, WSB1, NGLY1, SCLT1, FKBPL, NBN, COMMD8, ZNF626, PDSS1, GNAI3, KREMEN1, CNTD1, TLR5, CFAP58, BLVRB, NDUFB3, ICAM1, SLC39A11, PLIN5, PCNX1, PCBP2, HFE, ZNF397, GOLM2, BAZ2A, TMX1, PHF13, STOM, EDEM2, S100A9, MSH6, GLUL, FAM174B, MYD88, RIPK1, H2BC21, MAP3K12, COPB2, TRMT10C, DDX21, GTF2H1, FKBP15, CD300A, ATP13A3, SRA1, HSPA5, RER1, CCNL1, PIM2, KLHL2, MOCS3, ANP32E, LMNB1, TMED1, MKNK2, STAT2, HAL, THBD, HAPSTR1, LTAP1, LILRB3, RHBDD2, B2M, SOCS3, FERMT3, RAB33B, FAM217B, MITD1, KYAT3, CLEC7A, HLX, IST1, CHD1, BEST1, APOL2, BMAL1, MAP3K13, RBM7, PPP3R1, C3orf38, OS9, DERL2, KAT6A, SLC22A4, LGALS8, LARP4B, CCNT2, BCDIN3D, IL1B, PLEK, VASP, SECISBP2, FCGR1A, MYLK3, HNRNPF, HK3, PGGHG, ITGB2, SAT1, NFKB1, BCL6, FGD3, RHOT1, SETD5, UBQLN2, UBE2H, ZNF143, SPINT2, NLRP6, NUDT5, HADHA, NBPF19, ETV6, ATP11B, CUTC, MBOAT2, KDSR, DDX23, GPR27, IL15RA, MAGT1, SORL1, ARMCX3, SLAMF1, SIRPA, HPRT1, PLEKHA2, TLR1, BMP2, MXD3, IFITM1, ADAM9, AP1G1, CD55, DDIT3, CEP83, RNFT1, OSTC, BATF3, ASPH, KCNJ15, SAR1B, SEMA4B, TNFRSF10C, UBXN1, SP100, RABEPK, BUD31, AP1AR, RHOG, NRAS, SBNO2, EIF2S3, TLR6, TFEC, MKNK1, KDM2A, CASC3, SMARCC1, NHLRC3, PEF1, TRIM27, CKLF, ACOT13, NT5C, MCEMP1, BASP1, BCLAF1, TET3, ITGAX, KATNBL1, LRPAP1, DDX60L, PSMC6, PPM1M, C4BPA, SPCS3, USP38, SERPING1, FOXO1, MMGT1, STEAP3, PDCD10, SBF2, ST8SIA4, G0S2, SLC26A8, H2AC6, TUBA1A, ZNF641, TACC3, CNIH4, GOLGA7, AZIN1, UBE2A, XCR1, C1R, DYNLT4, KLF10, PARP6, PFKFB4, FAM53C, GSTO1, AGFG1, NDRG1, PLEKHO2, EXOSC4, FCGR2A, GPR42, BLOC1S2, SCN1B, CDC73, CTNNA1, NAGA, CNEP1R1, SGF29, FXYD5, FCGR3B, SEL1L3, CDKN1A, B9D2, CAT, RRM2B, NUAK2, GABARAP, UBA6, GCA, ZNFX1, CASP1, OAT, HIF1A, CYYR1, NAIP, PLIN4, SIN3A, TADA3, DLEC1, C11orf71, VPS29, APOL6, HAUS7, MOB3C, TRIM6, MCTP1, CARS1, SH3GLB1, HNRNPC, VAPA, UBE2W, SFR1, FLVCR2, ACSL3, RNASEK, CREBL2, HINT1, RO60, CC2D2A, KIAA0586, GM2A, DNTTIP2, UBE2D3, ITGAM, SEC14L1, CCDC126, FCER1G, PTPN12, GRINA, PPP6C, PNRC1, HYOU1, GSKIP, SHOC2, TAPBP, SLC25A11, APBB2, MGST1, INSC, PRDM8, TMEM260, CIRSR, ZC3HAV1, GALK1, C6orf62, PFKFB3, CWC22, RNF146, OPLAH, PARP9, F13A1, SMC1A, DUSP16, PHC2, PLEKHB2, SORT1, ST3GAL4, MALSU1, FCGR3A, HP, SSH2, DNAJA1, MAP2K6, CREB5, SPP1, SLAMF6, RAB24, ESYT2, IFI16, SEMA4A, STXBP3, ATP6V1C1, TOM1, P2RY6, CDC50A, PDCD4, SEL1L, MLLT1, TAS2R40, VPS35, DNAJC3, FCAR, HEXD, FPR2, RAB5A, HDHD5, INTS10, SSU72, CPSF2, FNIP1, TNIP2, PDCD1LG2, NRM, PTBP3, RSRC2, HSPA1B, TWF1, PXK, TMEM167A, CYRIB, RPS27A, RAB10, SPAG7, RSBN1, ZNF366, DOCK4, GALNT14, SLC12A9, SLC35A5, FRAT2, BST1, CASP5, DNAJC25, TAF12, SPATA13, EMC2, PPP1R3D, SLC3A2, ANKUB1, ATL3, PPP1R2, PPIL1, CSNK1D, ELL2, MX2, RSPRY1, FTL, LMO4, ACTR10, SNX20, LOC102724594, SLCO4A1, VPS9D1, SAMD8, FLOT1, RALGDS, MIS12, YWHAZ, LYPLA1, TMEM168, ATP10D, ODF2L, ZYX, RAB31, CR1, DAZAP2, NFYA, UTP18, SGK3, PXN, WTAP, MAPK14, PDCD6, EWSR1, ERV3-1, ANXA5, HSPA1A, PSMB9, GPR84, TSPAN14, CHMP5, CUEDC2, SSTR3, SPTSSA, UNC5A, HELB, GRAMD1A, TLR8, PRRC2C, MTMR3, KCNH7, GTF2A2, ITPR1, KDM6B, ENO1, NIPSNAP1, ETS2, PPM1D, LAIR1, AMPD3, EMILIN2, TREM1, MCM3, TMEM272, DUSP3, C1GALT1C1, EIF3I, RASA2, SFT2D2, RPA2, SNX3, ITPR2, STAT5A, RC3H1, RBM23, HCAR2, BTNL8, IQSEC1, UBXN2B, SNX13, UBASH3B, CAMLG, ANXA3, MTMR1, TRIM8, C6orf89, IL21R, H3-3B, GNA15, FAM110B, PFDN1, EXOC6, KIAA0040, FGFR1OP2, VENTX, POC1B, MPZL2, TTLL4, P2RY14, STAT3, CD177, LYN, NOL8, ATP2B4, BMP2K, IFIH1, SCAMP4, GAB2, TRAPPC2B, SNW1, DENND5A, PAXX, ADAP2, STX3, RTN3, JAK2, IL1R2, CXCL6, ZFYVE1, CHIT1, FYB1, SMCO4, TLR2, CYTIP, RIPOR2, ELF2, CTSB, CSNK1A1, ZNG1F, ACAT2, ABI3, ARL13B, LY96, TNFRSF8, TBC1D14, PIK3IP1, ZNF148, PLXND1, WAC, USF2, NKAP, VAV3, BCL2L11, MIDN, SIPA1L2, BNIP2, LITAF, TTC9C, SLC25A37, KLF9, MVP, MBOAT7, RGS18, AREL1, TRIM69, PLSCR4, CEMIP2, FCHSD2, TASL, TPK1, ANKRD22, PNP, NBPF26, ARHGAP24, MFSD6L, VNN1, TPD52L2, HSPA13, ANKRD28, GLT1D1, CD44, CAST, SLC11A2, TMLHE, USP9X, NOXRED1, FPR1, SLF2, NDUFB5, TSC22D1, NCSTN, SCYL1, EED, JPT1, NEK6, SHKBP1, ERICH1, E2F3, GNE, SLC6A6, THBS3, HS2ST1, ADAT1, GSDMD, PYURF, ECT2, XPO6, TRIM38, MED16, RBM22, NDUFB1, RNASEL, CD58, COPB1, NAB1, GMPR2, SRGN, VMP1, SKAP2, TMEM92, ZNF429, THEMIS2, UBXN4, CD244, RESF1, LRP10, SPI1, ODR4, CNN2, CYP1B1, MED4, OSM, TMEM126B, FOS, IL4R, MTPN, RPS9, TBK1, TSPAN9, GRB2, KIF5B, SYN2, ARHGEF40, CCNY, TBKBP1, ZC3H12A, BIRC3, SLC25A44, RNF2, NAMPT, HOOK2, SLA, MOSPD2, NR1H2, MXI1, R3HDM4, PROSER1, HPF1, APPL1, F8, CNOT11, SEC24D, BCKDK, PPP2R3C, TCP1, HRH2, DCTN4, SUMF1, SF1, PHYKPL, PPP1R7, DNASE2, PDIA3, DHRS13, SRI, IL1RAP, ARFGAP3, ARID5B, ATXN1, ZFX, ACTR3, PDK1, PGAP2, CEACAM1, ARL11, SLC30A6, TLR4, PDE1B, FCRLB, CGAS, CLDND1, GBGT1, NSMAF, WBP2, NATD1, UBAP1, RALB, ADPRH, DERA, KRT23, HIPK3, IL10RB, ZBED11, IL2RG, SLC7A11, DGAT2, KBTBD4, PTMA, RPS2, VAV1, PSMB8, ARGLU1, DCPS, CX3CR1, CMTM6, IL18R1, TTC21A, PLD1, ZDHHC17, H3-3A, TRAPPC3, SLAMF7, GLIPR2, RUFY1, ZNF117, ACAP2, TMTC1, ZNF438, PCGF3, MBD4, GBP2, RIF1, HSD3B7, S100A12, TRIM37, CEP135, SLC11A1, EFHC2, ATP6V1C2, RIGI, SLC12A6, LAMTOR2, METTL25B, LAPTM4A, PRDM1, SRPK1, JUNB, CDKN2D, CHTF8, MON1B, GYG1, TCAF2, TRIM9, DSE, CEACAM4, RFC2, PICALM, JMJD6, CD22, BROX, CD82, TM2D2, TYROBP, TECPR2, MCTP2, NRBF2, ABHD5, TBC1D2B, KLHL12, CLMN, TET2, PSMA3, YIPF1, HIVEP1, PPP1R3B, GNG10, SLC8B1, IRF7, CD300E, DRAM1, IKZF1, RPS6KA1, KIAA0825, HSP90B1, TLR10, KLHL6, TRIB1, CFL1, CLDN10, XRCC5, STAT5B, PIK3C3, MACF1, TPR, MXD1, DOK3, FURIN, MPZL3, IL17RA, BATF, MTX1, TUBA1B, TBC1D8, GPR65, PRMT2, KIF24, PHF21A, ADGRE2, PLEKHF2, CEBPD, VPS8, CXCL1, TAF7, ARF1, NOL4L, UBE2F, JAML, TNIP1, MYO10, PIAS1, SERPINB9, ACSL4, DUSP4, HERC5, ZNF737, PPT1, TREML4, HAT1, NSRP1, MORF4L1, CD163, F5, PYGL, ADGRE1, PPP1R15A, CLIP1, PLSCR1, NFKBIZ, PTPRC, SP110, C9orf72, TRPS1, MAML3, KMT2E, C6orf47, CERS5, CDCP1, NBR1, UBR5, LDHA, PNISR, NARF, FES, PTPRJ, ARID5A, NLRC5, MARCHF3, ERBIN, RGL4, PPA2, NUDT22, MSRB1, ASXL2, LACTB, NT5C3A, PLIN3, TFRC, TREML2, IGSF6, PGK1, IRF9, IFT57, KLHL15, CANX, TGFA, NANS, NSUN7, SCARF1, JMJD1C, GHITM, IREB2, LPCAT3, TXNRD1, CLVS1, ACSBG1, CEACAM3, SHROOM2, PEX5, TNFRSF1A, SPPL2A, BABAM2, ABTB2, ZSWIM6, GK, NET1, PUS3, CIB1, OSTF1, RLIM, PITPNA, CCR1, ACOT9, IGF2R, SNAPIN, ARF3, RETN, ZDHHC20, CBS, PKNOX1, PPP1R10, PRPF40A, TOP1, PLTP, ADAM17, HSPA6, DENND2D, SF3B2, MAP3K20, KRCC1, CR1L, SPTY2D1, MRPL33, SNTB2, H6PD, SEC22B, IL1RN, PPM1N, ARCN1, SNX18, CPSF7, IFNGR2, CD59, SLC38A2, TNFRSF10D, XRN2, ETFBKMT, CST7, S1PR1, CLK1, SYNGR2, SLC68A1, GNS, TINF2, MRPS31, ASPRV1, MEF2A, HAMP, COX7B, HNRNPU, PELI1, PPCDC, MPP1, PIK3CD, PIK3CG, BRCA2, THAP2, NUFIP2, RAP1B, PTPRE, XIAP, TNFSF13B, SLC1A2, LTBP3, NLRP3, SELENOT, ALDH1A2, BBIP1, IDH3A, RELA, SAP18, CD63, NFE2L2, RPS19, NDUFB6, POLR2C, SELENOF, DDX59, ALPL, SOD1, TPM4, FFAR3, BTBD19, HEATR1, SMARCD3, DAB2, KLHL5, TSPO, FFAR2, ARL3, LYSMD4, SMG8, RBPJ, EIF4E, MAD2L2, ERAL1, RP2, HNRNPA3, AASDHPPT, IL10, TBL1X, IRAK3, ARPC1B, TTC1, CINP, ARL6IP6, CLSTN3, IL27, SERINC1, C5orf58, PPP1CB, RBMS1, PTTG1IP, MSL1, WDFY3, BCL10, RGS3, BCL2A1, VIM, FKBP5, RAB1A, DTX3L, SERINC5, ERLIN2, SECTM1, H3-5, MLLT6, PIP5K1A, GALNT2, DPYD, HNRNPM, MFF, CCNJL, IFNAR1, ZNF333, APBB1IP, C14orf93, TOMM40L, RREB1, UBE2B, QTGAL, YWHAE, MED11, NFKBIE, EIF1B, NOTCH2, THAP5, AHRR, MAP3K8, PSME3IP1, RNF175, RB1CC1, KDELR1, CWC25, MCF2L2, TPT1, ITGB4, PRPS2, CDS2, MILR1, MED27, COPA, SPTLC1, APH1B, LCP2, SLC1A3, ARPC3, MCL1, SRF, NLRP12, CD164, HYCC2, AGTPBP1, GPBP1L1, EMG1, RASGRP4, ANKRD17, TMEM50B, ATF6, RALGPS2, JOSD1, SUMO1, GAPDH, ATF2, TBC1D15, CISH, ELOC, EEF1D, SOD2, FBXL5, PAG1, CISD1, CREBRF, GNAQ, MRPL20, NRDC, CYBA, CLEC4D, DHX8, DDAH2, UGP2, RAB20, CEP120, POLR2A, GTF2H2C, PIM3, GAPVD1, CPD, SLC15A4, TEAD3, DCAF12, N4BP1, TICAM1, ZNF274, CYTH4, DENND3, HPS5, AGTRAP, SEPTIN6, USB1, LIPN, ERGIC2, FTH1, KCNE5, AIM2, NASP, EMB, ANKRD12, IL13RA1, SLC8A1, TM9SF4, TMEM167B, ERO1A, EFHD2, PI3, DENND4B, CHTOP, GLA, METRNL, HIBCH, CDKN1B, NF1, MAML2, DDX3X, CLEC2B, KPNB1, HSPD1, ZNF254, PLK3, SNX6, PDAP1, EBPL, INTS3, DPM1, TRAK1, NONO, FOLR3, POT1, ST20-MTHFS, UBC, CYSTM1, HAVCR2, UBE2R2, B4GALT5, SLC9D1, CDC42EP3, TTC32, SUSD6, STAT1, BLOC1S6, MSMO1, PLPP5, CEBPB, FYTTD1, PLXDC2, IFI35, ZDHHC19, SLC39A1, RASSF3, STING1, SLC9A8, EHD1, NCF4, ALAS1, MTHFS, RRP12, POLK, SLK, LILRA5, RHOH, DCP1A, CUL4B, HIVEP2, TXN, INSL3, UBALD2, KCNJ2, SELL, USP37, NABP1, LTBR, PGS1, GPR107, EPHA1, AFF1, PDIA6, CFLAR, CAPZA2, SLC37A3, GSTK1, C1RL, CNBP, PLEKHG6, MARCHF5, ZNF396, DEPP1, PRR13, IFNAR2, SNX1, CWF19L1, ACSL1, PARL, DRC8, ATP6V0E1, MMP25, CEP68, SAMD9L, JADE1, SAMHD1, TNFAIP3, CDC26, SGTB, ABITRAM, RAB29, HCK, TIMP1, NFKB2, TNFAIP6, ROM1, GINM1, TIFA, TIPRL, ITPRIPL2, TSPAN17, COX6B2, NDUFV2, SPACA6, PJA2, UBE2J1, MTHFD2, CCDC71L, ANXA1
